Paper: PMC9732911
Gene lists read by software from the paper's tables and supplementary files (Rummagene). Names were converted to human gene symbols, whatever the organism studied; row order is not kept.

Column: supp_gad.349848.122_Supplemental_Tables.xlsx-Table_S2-Gene_names
Caption: Supplemental Material
Genes (21): BUB3, CHEK1, CHFR, CLSPN, CTNNB1, DAXX, FOXO3, HLTF, HUWE1, IKBKG, KAT5, PTEN, RAD18, RELA, SUMO2, TP53, TPP1, TRAF6, TRIM27, UHRF1, XPC

Column: supp_gad.349848.122_Supplemental_Tables.xlsx-Table_S3-Gene_names
Caption: Supplemental Material
Genes (456): ABCB1, ABCB6, ABCC4, ABHD14B, ABI2, ABITRAM, ABL2, ACACA, ACAD10, ACAD11, ACADSB, ACOT8, ACOT9, ACSS1, ACTBL2, ADA, AFAP1L2, AGPS, AKAP8L, AKR1C2, ALDOC, ALX4, AMACR, ANKZF1, ANXA3, AP2A1, APOBEC3C, ARAP3, ARHGEF16, ARHGEF40, ARRB1, ATP5ME, ATP6AP2, ATP7A, ATRIP, BARD1, BBC3, BCKDHB, BCORL1, BIN1, BLVRB, BOD1, BTBD2, BTF3L4, C2CD2L, CA13, CA2, CACNA2D1, CAD, CADM4, CAMK4, CAPN5, CASP3, CASP7, CAV1, CBR3, CCDC91, CCNL1, CDC16, CDC23, CDC42EP1, CDC6, CENPC, CENPL, CEP170B, CERS6, CHD3, CIC, CMBL, CMC4, CMPK2, CNN2, CNNM4, COA6, COL18A1, COL5A1, COMT, CORO1A, CORO2A, COXFA4, CPNE2, CPTP, CPVL, CRABP2, CRELD2, CRIP2, CSNK1E, CTBP2, CTSZ, CUL4A, DARS2, DAXX, DCAF16, DCPS, DCUN1D4, DDB1, DEPDC7, DFFA, DGKE, DGLUCY, DGUOK, DHCR24, DHCR7, DHRS4, DHRS7, DHX40, DICER1, DNAJC3, DNMBP, DNPEP, DPYSL2, DPYSL4, DTNB, DUSP14, DVL2, E2F4, E2F6, EEF1A2, EEF1AKMT2, EHD4, ENDOD1, EOGT, EPHX1, EPS8, ERCC6L, ESCO1, EYA4, FABP6, FAM120B, FAM50A, FAM76B, FBLIM1, FBXO21, FBXO3, FBXO6, FERMT1, FLNA, FLNC, FN3K, FOXP4, GALK1, GAP43, GBA1, GDAP1, GGT7, GINS1, GLDC, GLI3, GLO1, GLUD1, GLUL, GMPR, GMPS, GNG12, GNPDA1, GOLM1, GPALPP1, GPRC5A, GPRIN1, GSTM3, GTF3C1, GTPBP6, HDAC5, HDHD3, HERC1, HERC5, HIP1R, HLA-B, HLA-C, HLCS, HLTF, HMGA2, HMGB3, HMGN1, HMOX1, HOMER3, HSD17B11, HSP90B1, HSPA4, HSPA5, HSPB1, HSPH1, HTATIP2, IFIT3, IFIT5, IGFBP7, IGSF8, INTS6, IPO4, IPO5, IRF2BP1, IRF3, ISCA1, ISG15, ITGA4, ITPKA, ITPR3, ITPRIP, KBTBD6, KDM2B, KDM3A, KIAA1217, KIF18A, KIF1A, KIF5C, KLC3, KLHL7, KMT2B, L1CAM, L3MBTL2, LAMB3, LAMP2, LARP1B, LARP6, LIFR, LIG4, LIMCH1, LIMD2, LIN28B, LLGL2, LMCD1, LRIF1, LRPAP1, MACROD1, MAGED2, MANF, MAOA, MAOB, MAP6, MAP7D1, MAP7D2, MBP, MCL1, MED25, MGA, MGAT5, MICAL1, MID1, MID2, MIDEAS, MIS18BP1, MKI67, MLF1, MOCOS, MPDU1, MPP1, MPV17L2, MSH3, MT-CO2, MYH14, MYO10, MYO18A, MYO5B, N4BP1, NAA16, NAB1, NAB2, NCAM1, NCK2, NCR3LG1, NDUFS5, NDUFV1, NDUFV3, NEFL, NFKB2, NHERF1, NIT1, NKIRAS1, NKX2-4, NPC1, NQO1, NRGN, NUDT8, NUMBL, NUP153, OAS3, OBI1, ODF2, OPTN, OSCP1, OTULINL, P4HB, PAFAH1B3, PAX6, PBXIP1, PC, PCGF1, PCLAF, PDF, PDIA5, PDK2, PDK3, PDLIM3, PDP1, PECR, PFKFB2, PFN2, PGM2L1, PHIP, PIK3AP1, PIP5K1C, PLCB1, PLCB3, PLCG2, PLEC, PMVK, POGLUT3, POMGNT2, POMP, POMT1, PPFIA3, PPFIBP2, PPIL4, PPP1R13B, PPP2R2A, PPP3CA, PPT1, PRKAR1B, PRKD1, PRKG1, PRMT9, PSMD10, PSTPIP2, PTTG1IP, PYGL, QDPR, RAB11FIP1, RAB6B, RABGAP1L, RAD18, RADX, RASSF2, RBM15B, RBP7, RECQL5, RELB, REXO1, RFC1, RIPOR1, RNASET2, RPF1, RPL22L1, RPL36, RPS6KB2, RTN1, RXRA, S100A11, S100A16, SAC3D1, SAPCD2, SARM1, SATB2, SCARB2, SCD5, SDF2L1, SDF4, SEC14L2, SEPTIN3, SERPINB6, SH3GL2, SIRT6, SLC12A7, SLC20A1, SLC27A6, SLC2A3, SLC35B2, SLC38A1, SLC38A10, SLC7A1, SLIT2, SMARCD3, SMPDL3B, SMTN, SNCA, SNTA1, SNX18, SNX2, SORT1, SPG11, SPR, SPTB, SQOR, SRSF8, STAM, STARD10, STIM1, STK32C, STX3, SUMO1, SUPT4H1, SURF1, SUV39H1, SYNM, SYTL4, TAP1, TAP2, TAPBP, TBC1D1, TBC1D4, TCEAL4, TCP11L1, TFDP1, TFE3, TFRC, TIMCC, TIMELESS, TIMP1, TMA7, TMEM59, TMEM9B, TMT1A, TNS3, TOE1, TOMM40, TPBG, TPD52L1, TPPP, TPT1, TRIM11, TRIM2, TRIM27, TRIM3, TRIM44, TRIM47, TRIM65, TRMT11, TSEN15, TSEN34, TSPAN9, TUBB3, TXN, UAP1L1, UBE2T, UBL5, UBR7, UBXN7, UCHL1, UEVLD, UGCG, UPF3B, UPP1, UROS, USP22, USP7, VWA8, WDR47, WDSUB1, ZKSCAN8, ZMIZ2, ZMYM3, ZNF146, ZNF326, ZNF512B, ZNF616, ZNF768, ZNF800

Column: supp_gad.349848.122_Supplemental_Tables.xlsx-Table_S4-Unnamed_36
Caption: Supplemental Material
Genes (1135): AACS, AAK1, AAMDC, AASS, AATF, ABAT, ABCB6, ABCF2, ABHD11, ABI2, ABL2, ABRAXAS1, ACAA2, ACACA, ACAD11, ACADM, ACADS, ACAP2, ACOX1, ACSF2, ACSL4, ACSS1, ACTBL2, ACTR2, ADA, ADD2, ADK, AGO1, AGPAT1, AGPS, AGRN, AIRIM, AK3, AKAP11, AKAP8L, AKIRIN2, AKR1C2, ALDH18A1, ALDH1A2, ALDH1A3, ALG13, ALKBH4, AMER1, ANAPC10, ANAPC2, ANAPC4, ANAPC5, ANKFY1, ANKRD52, ANLN, ANP32A, ANXA3, AP1M1, AP2A1, AP2B1, AP3M2, APAF1, APOOL, ARAF, ARF1, ARFGAP3, ARGLU1, ARHGAP11A, ARHGEF16, ARHGEF40, ARHGEF6, ARK2N, ARL1, ARL13B, ARL5B, ARMC9, ARMCX2, ARMCX3, ARMH3, ARRB1, ASB6, ASCC2, ASNS, ASPSCR1, ASRGL1, ASTE1, ATAD3B, ATG4C, ATP11B, ATP6AP2, ATP6V0C, ATP6V1F, ATP6V1G1, ATR, ATRX, ATXN10, AURKA, AURKB, AVL9, BACH1, BAG2, BBC3, BBX, BCAP29, BCAR1, BCKDHB, BCKDK, BCOR, BCORL1, BCS1L, BICD1, BID, BIN1, BIN3, BIRC5, BIRC6, BLVRB, BOD1, BOD1L1, BRD1, BRD9, BTN2A1, BUD23, C11orf98, C1orf35, C2CD3, C8orf82, CA13, CA2, CAB39, CACHD1, CADM1, CADM4, CALCOCO1, CALU, CAMKK1, CAMLG, CAPN5, CAPRIN1, CAPZA1, CARS2, CASC3, CASP2, CASP3, CAV1, CAVIN3, CBR3, CBS, CBX4, CCDC186, CCDC43, CCDC91, CCN1, CCNL1, CCT2, CD47, CDC16, CDC20, CDC23, CDC6, CDCA2, CDCA8, CDH2, CDK2, CDK7, CDKN2AIP, CDT1, CDYL, CENPC, CENPE, CENPF, CENPL, CENPO, CEP164, CEP170B, CEP192, CEP55, CETN2, CFAP36, CFDP1, CGN, CHAC2, CHCHD7, CHD3, CHD7, CHDH, CHEK2, CHFR, CHID1, CHML, CHMP4C, CHPF2, CHST14, CIAO3, CKAP2L, CKS1B, CKS2, CLIP2, CLNS1A, CLTB, CLUH, CMIP, CMPK2, CMSS1, CNDP2, CNN2, CNNM4, CNOT9, CNPY3, CNPY4, CNTRL, COA4, COA7, COG2, COG5, COG6, COIL, COL5A1, COLGALT1, COMMD9, COMT, COPB1, COPB2, COPS5, CORO1A, CORO2A, COX20, COX6B1, COX6C, COXFA4, CPD, CPE, CPS1, CPSF7, CPTP, CRABP2, CRAT, CRELD2, CRIP2, CRK, CRNKL1, CRTC1, CSE1L, CSNK1E, CSRP1, CTNNA1, CTSB, CUTA, CWC27, CYC1, CYRIB, DAD1, DAP, DARS2, DAXX, DCAF1, DCAF10, DCAKD, DCLK1, DCTPP1, DDB1, DDX24, DEGS1, DERL1, DFFA, DGKE, DGUOK, DHCR24, DHRS7, DHX40, DIAPH2, DIP2A, DIPK1B, DLST, DMAC1, DNAJC12, DNAJC17, DNASE2, DNM1, DPM1, DPM3, DPYSL4, DPYSL5, DRG2, DSC2, DTD1, DTNB, DTWD2, DTX3L, DUS1L, DUT, DVL2, DYNC1LI1, DYNC2H1, DYNC2I1, DYNLRB1, E2F4, E2F6, ECH1, ECHDC1, ECT2, EDEM3, EDF1, EDIL3, EDRF1, EEF1A2, EEF1AKMT2, EEF2, EFTUD2, EHBP1L1, EHD4, EHHADH, EIF1, ELL, ELOA, ELP3, EMC1, EMC6, EML2, ENDOG, ENO2, EPB41, EPHA2, EPHX2, EPS8, ERCC1, ERCC2, ERCC6L, ERGIC3, ESS2, ESYT2, EVI5L, EVL, EXOC2, EXOC4, EXOSC1, EXOSC3, EYA3, EYA4, EZR, FADD, FADS1, FAIM, FAM120B, FAM120C, FAM193A, FAM241B, FAM50A, FAM76B, FANCD2, FAR1, FAR2, FASN, FASTKD2, FBLIM1, FBXO2, FBXO28, FBXO3, FBXW5, FDFT1, FERMT1, FHL2, FHL3, FKBP10, FKBP5, FKBP9, FLNA, FN3K, FNBP4, FNTA, FOCAD, FOXM1, FRA10AC1, FRYL, FURIN, FYTTD1, G3BP1, G6PD, GALK1, GAMT, GAN, GAP43, GARRE1, GAS2L3, GATAD2B, GATD1, GBA1, GBP2, GCDH, GDAP1, GDI1, GGCX, GINS2, GJA1, GLCE, GLDC, GLI3, GLS, GLTP, GLUD1, GLYR1, GMPR, GMPR2, GPAT4, GPATCH4, GPRIN1, GPSM1, GPX8, GRIPAP1, GSDME, GSE1, GSTM3, GTF3C4, GTPBP6, GTSE1, GYS1, H1-10, HACD3, HACL2, HAUS5, HDAC6, HDDC2, HDGF, HELLS, HERC1, HERC4, HERC5, HEXIM1, HGH1, HIC2, HID1, HJURP, HLA-A, HLA-B, HLA-C, HMGA2, HMGCS1, HMGN1, HMGN4, HMMR, HMOX1, HOMER3, HPRT1, HPS3, HSBP1, HSCB, HSPA14, HSPB1, HSPBP1, HUWE1, HYI, IDI1, IFIT3, IFT122, IFT140, IFT81, IGBP1, IGFBP7, IK, IKBIP, IKBKB, IL1RAP, IMPDH1, INCENP, INF2, INO80E, INTS11, INTS3, INTS9, IPO4, IPO5, IPO8, IPO9, IQGAP2, IQGAP3, IRAK1, IRAK4, IRF3, IRS2, ISG15, ITFG1, ITGA2, ITGA3, ITGA6, ITGB3BP, ITPR3, ITPRIP, JADE3, JAGN1, JCAD, JUNB, JUND, KBTBD6, KCTD9, KDM2B, KDM3A, KDM5B, KEAP1, KHK, KIAA1143, KIAA1217, KIAA2013, KIF14, KIF18A, KIF1A, KIF1B, KIF20A, KIF20B, KIF23, KIF2C, KIF5C, KIFC1, KLC3, KLHL15, KLHL26, KPNB1, KRR1, KYAT1, L1CAM, L3MBTL2, LAMB1, LAMTOR3, LARP1, LARP6, LARP7, LARS1, LASP1, LCOR, LDB1, LEMD2, LETMD1, LGALS1, LIG4, LIMD2, LIN28B, LIPA, LLGL2, LMCD1, LMF2, LMNA, LRIF1, LRPAP1, LSM2, LSM4, LXN, LYPLA1, MAN2A1, MANF, MAOA, MAOB, MAP2, MAP3K21, MAP4K2, MAP6, MAP7, MAP7D1, MAP7D2, MAPK12, MAPK13, MAPRE3, MARCKSL1, MARK3, MBOAT7, MCRIP2, MCUR1, MED9, MEF2D, MET, METAP1, METTL26, MEX3C, MGA, MGAT2, MGAT4B, MGAT5, MICAL1, MID1, MID1IP1, MIDEAS, MINK1, MINPP1, MIOS, MIPEP, MIS18BP1, MKI67, MLEC, MLLT1, MLLT11, MNAT1, MND1, MOB2, MON2, MORF4L1, MPP2, MRPL51, MRPL54, MRPS24, MRPS34, MRPS7, MRTO4, MSH3, MSH6, MSI1, MSRA, MSTO1, MTERF3, MTFMT, MTMR1, MTMR3, MTMR9, MTO1, MTR, MYH14, MYO10, MYO18A, MYO5B, N4BP1, NAB2, NACA, NADK2, NAF1, NAXE, NCDN, NCEH1, NDFIP2, NDRG3, NDUFA12, NDUFA13, NDUFA2, NDUFAB1, NDUFAF7, NDUFB1, NDUFB3, NDUFS1, NDUFV1, NDUFV2, NDUFV3, NEBL, NEFL, NFIC, NFKB2, NFKBIE, NFKBIL1, NFU1, NHERF1, NHSL3, NIBAN1, NIPBL, NIPSNAP1, NKIRAS1, NKX2-4, NMI, NOA1, NOP9, NPHP3, NPM3, NRBP1, NRBP2, NSDHL, NT5C2, NT5DC3, NTAQ1, NUB1, NUBP2, NUDT16, NUDT5, NUMA1, NUMBL, NUP153, OAS3, OBI1, OBSL1, OCIAD2, OCRL, OGFR, OGT, ORC1, ORC4, OSBPL11, OSBPL1A, OSCP1, OSGEPL1, OTUD5, OTUD6B, OTULINL, PAFAH2, PAICS, PASK, PAX6, PBDC1, PBXIP1, PCGF1, PCK2, PCLAF, PDE4DIP, PDE8A, PDLIM1, PDLIM3, PDLIM5, PDP1, PDPR, PDXP, PEA15, PEX1, PFKFB2, PFN1, PGK1, PGM2L1, PGM3, PGP, PHB2, PHF10, PHIP, PHKA1, PHKB, PHLDB1, PI4KB, PIBF1, PIGG, PIH1D1, PIK3AP1, PIK3CB, PIMREG, PIN4, PINX1, PITPNB, PKN1, PKP2, PLCB1, PLCG2, PLD2, PLOD3, PLPBP, PLS3, PLXNA2, PMVK, PNMA8A, PNPO, POFUT1, POLA1, POLD1, POLD2, POLE4, POLR1H, POLR3C, POP1, POP4, PPA1, PPFIA3, PPFIBP2, PPP1CC, PPP1R18, PPP1R9B, PPP2R5A, PPP3CA, PPP4R3A, PPT1, PRDM2, PRDX4, PREPL, PRKACB, PRKAR1A, PRKAR1B, PRKCD, PRKDC, PRPF3, PRPS1, PRR36, PSMA2, PSMG1, PTDSS2, PTGR1, PTGR2, PTK2, PTPRF, PTPRK, PURB, PUSL1, PVR, PXMP2, PYCR1, PYGL, QDPR, QNG1, R3HDM1, RAB13, RABGAP1L, RABL3, RACGAP1, RAD18, RAD51AP1, RALGPS2, RAMAC, RANGRF, RAPGEF1, RARS2, RASSF2, RB1, RBCK1, RBM15, RBM41, RBM47, RBM8A, RBMX, RBP7, RCC1L, RCHY1, RECQL5, REEP4, RELB, REXO1, REXO4, RFC1, RFLNB, RING1, RMND1, RNASEH2C, RNF2, RNF25, RNPEP, ROMO1, RP9, RPF1, RPL18, RPL22L1, RPL35A, RPLP1, RPLP2, RPS12, RPS15A, RPS2, RPS3, RPS5, RPS6KA1, RPS6KA5, RPS7, RPSA, RPUSD3, RPUSD4, RRAS, RRM1, RRN3, RSAD1, RSBN1, RSF1, RSU1, RTN1, RTN4, RUNX1, S100A10, S100A11, SACK1G, SAMD4A, SAP18, SAP30, SAPCD2, SARDH, SARM1, SART1, SBDS, SCAF1, SCARB2, SCARF2, SCD5, SCIN, SCLT1, SCML2, SCO2, SCRN3, SDE2, SEC11A, SEC14L2, SEC61B, SEC63, SELENOM, SELENOS, SENP2, SEPSECS, SEPTIN3, SEPTIN9, SERPINB9, SERPINH1, SESN3, SETD2, SFN, SFXN1, SFXN3, SFXN4, SGF29, SGK3, SH3GL2, SHCBP1, SHTN1, SIRT6, SIX1, SKIC2, SKP2, SLC12A2, SLC12A7, SLC12A9, SLC1A5, SLC25A15, SLC27A3, SLC27A6, SLC29A1, SLC2A3, SLC35A4, SLC38A1, SLC3A2, SLC4A7, SLC5A6, SLC7A1, SLIT2, SLTM, SLU7, SLX4, SMAP2, SMARCAL1, SMARCD3, SMPDL3B, SMTN, SMURF2, SNCA, SND1, SNX18, SNX19, SOD2, SORT1, SOWAHC, SP3, SPATS2L, SPG21, SPG7, SPINDOC, SPR, SPTB, SPTBN2, SQLE, SQOR, SRP54, SRPRB, SRSF8, SRXN1, STAG2, STARD10, STAT2, STEEP1, STK10, STK33, STK4, STOML2, STRADA, STUB1, STX17, STX2, STX3, STX8, SUDS3, SUFU, SUMO1, SUMO2, SUN2, SUPT7L, SYDE1, SYNE2, SYNE3, SYNM, TAB1, TACC2, TANC2, TAP1, TAP2, TAPBP, TARBP1, TARS1, TASOR, TBC1D1, TBC1D4, TBC1D5, TBC1D7, TBC1D8B, TCAF1, TCEAL4, TCEANC2, TCF25, TDP1, TELO2, TFB1M, TFDP1, THADA, THAP11, THOC6, THYN1, TIMCC, TIMELESS, TIMM13, TIMM8B, TIPIN, TM9SF4, TMA7, TMEM201, TMEM259, TMEM263, TMEM97, TMLHE, TNPO3, TOLLIP, TOMM6, TOP1, TOP2A, TOPBP1, TP53I11, TPMT, TPPP, TPPP3, TPX2, TRABD, TRAF6, TRAP1, TRIM11, TRIM2, TRIM27, TRIM3, TRIM47, TRIM56, TRIM65, TRIO, TRIOBP, TRMT11, TRMT112, TRMU, TRPC4AP, TSC22D2, TSEN15, TSEN34, TSLIG3C, TSPAN9, TSPYL1, TTC21B, TTC28, TTF1, TTI1, TTL, TTPAL, TUBB3, TUBB4A, TUBGCP2, TUT4, TXNDC15, TXNDC5, TXNL4A, TYMS, UAP1L1, UBA1, UBE2G2, UBE2J2, UBE2T, UBE3A, UBE4B, UBL7, UBQLN2, UBR3, UBR5, UBR7, UBXN2B, UBXN4, UCHL1, UCHL3, UCK1, UEVLD, UHRF1, UNC45A, UPP1, UQCC1, UQCR10, UQCRC2, UQCRQ, UROS, USP24, USP28, USP47, USP7, UTP20, UTRN, VAMP8, VBP1, VIM, VMA12, VPS13D, VPS26B, VPS28, VPS33A, VPS37A, VRK2, WASHC4, WASHC5, WBP11, WDR13, WDR20, WDR54, WDR59, WIPF3, XPNPEP3, XPO1, XPO6, XPO7, XPOT, XXYLT1, YBX1, YIF1A, YLPM1, YME1L1, YTHDC1, YTHDF1, ZBTB10, ZBTB2, ZC3H11A, ZC3H18, ZC3H4, ZC3H8, ZEB1, ZFP37, ZHX2, ZKSCAN1, ZKSCAN8, ZMYM1, ZNF146, ZNF195, ZNF239, ZNF326, ZNF512B, ZNF616, ZNF629, ZNF703, ZNF768, ZNF888, ZRANB2, ZW10, ZWILCH, ZXDC

Column: supp_gad.349848.122_Supplemental_Tables.xlsx-Table_S5-Gene_names
Caption: Supplemental Material
Genes (483): ABCD3, ABCE1, ACAA1, ACADM, ACAT1, ACIN1, ACOX1, ACSF3, ACTL8, ACTR1A, ADD1, ADNP, AFF4, AGAP3, AGK, AGTPBP1, ALAS1, ALDH7A1, ALYREF, AMMECR1, ANKLE2, AP2B1, AP2M1, ARB2A, ARFIP2, ARHGEF12, ARHGEF17, ARHGEF6, ARIH1, ARL6IP4, ARVCF, ATRX, BCOR, BCORL1, BMS1, BORCS6, BRCC3, BRWD1, BRWD3, BSG, BUB3, BUD13, C1orf52, C2CD5, CACTIN, CAD, CAPZB, CBS, CBX2, CBX4, CBX8, CCDC6, CCNL2, CCNT1, CCT2, CCT3, CDH2, CDIPT, CDK2, CDK4, CENPB, CEP170, CHCHD3, CHD4, CHERP, CHLSN, CLASP2, CLMN, CLTC, COP1, COPE, COPS2, COPS6, CPSF6, CPSF7, CRACD, CRKL, CTNNB1, CTNNBL1, CTNND1, CTPS1, CTR9, CUL4A, CUL4B, CUL7, DARS1, DARS2, DAXX, DBN1, DCTPP1, DDX17, DDX24, DDX27, DDX41, DDX5, DDX50, DECR2, DEK, DHRS7B, DHX16, DHX36, DHX40, DHX9, DIAPH1, DLAT, DLD, DMTN, DNAJA3, DNMT1, DOCK7, DPM1, DVL2, DYRK1A, EARS2, EBNA1BP2, EED, EEF1A2, EEFSEC, EEIG2, EFTUD2, EGLN1, EIF2A, EIF3H, EIF3L, EIF4B, ELAC2, ELOA, ERCC6, ERLIN2, ESF1, ESYT2, EWSR1, EXOSC1, FARSA, FBXO38, FECH, FIBP, FTO, FUS, FXR1, GANAB, GAPDH, GATAD2B, GCH1, GFM1, GIGYF2, GIT2, GJA1, GLYR1, GMPS, GNAS, GNL2, GOLGA2, GOLPH3, GPALPP1, GPATCH8, GPKOW, GPX1, GRSF1, GSN, GTF2I, GTF3C1, GTF3C3, GTF3C5, GYG1, GYS1, H4C1, HADHA, HCFC1, HDAC1, HDLBP, HELLS, HIRIP3, HLTF, HNRNPAB, HNRNPF, HNRNPH1, HNRNPLL, HNRNPM, HNRNPUL1, HSD17B11, HSD17B4, HSPA4, HSPH1, HUWE1, IDH3B, ILF2, IQGAP1, ITPR2, ITPR3, ITPRID2, IWS1, JADE3, JMJD6, JUP, KDM1A, KDM2B, KDM3B, KHSRP, KIAA1671, KIF14, KIF1A, KIF23, KIN, KPNA1, KRI1, KRT18, L3MBTL2, LEMD3, LENG8, LMNA, LMO7, LRCH2, LRCH3, LSM12, LUC7L3, LZTS2, LZTS3, MAGED2, MAGED4, MAGT1, MAP2K3, MAP4, MCM4, MCM5, MCM6, MEAF6, MED1, MEPCE, METAP2, MGA, MICALL1, MLLT1, MLLT3, MMS22L, MOV10, MPG, MRE11, MRPS22, MRPS27, MRPS34, MRPS7, MTERF4, MTHFD1, MTHFD1L, MTM1, MTMR12, MTX2, MYCBP2, MYEF2, MYH9, MYO18A, MYO5A, MYO6, NAA35, NADK2, NAP1L4, NBN, NCKIPSD, NDE1, NDUFS1, NEFM, NF2, NFXL1, NHSL3, NKAP, NKTR, NOSIP, NSMCE2, NSMCE3, NSMCE4A, NSUN4, NUCLEOLIN, NUP155, NUP214, NUP50, NUP85, NUP93, NUP98, OLA1, ORC3, OSBPL8, OXA1L, P4HB, PABPC4, PACSIN3, PALS1, PCCB, PCGF1, PCGF6, PCM1, PCMT1, PCYT1A, PDCD11, PDHB, PES1, PFKFB3, PGRMC1, PHB2, PHC1, PHC2, PHF8, PHGDH, PHIP, PHLDB2, PHRF1, PIP4K2C, PIP5K1A, PJA1, PJA2, PKM, PKP4, PLEKHA7, PLS3, PML, POLD2, POLDIP3, POLR1F, POLR1G, POLR2B, POP1, POP4, PPIG, PPIL4, PPM1G, PPP1R18, PPP1R9A, PRMT1, PRPF31, PRPF40A, PRRC2C, PTBP1, PUF60, PYCR2, RAB11FIP1, RAB11FIP5, RAD50, RADX, RAE1, RAN, RBBP6, RBBP7, RBM15, RBM26, RBM42, RBMX2, RHOBTB3, RHOT1, RING1, RIOX2, RNF169, RNF2, RNF220, RNPS1, RPL14, RPL15, RPL18, RPL21, RPL23A, RPL27, RPL27A, RPL28, RPL30, RPL32, RPL5, RPP30, RPS15, RPS16, RPS17, RPS24, RPS3A, RPS5, RPSA, RSL1D1, RUVBL2, SAMHD1, SAP30BP, SARS2, SCML2, SCRIB, SDE2, SEC23A, SEH1L, SELENOS, SENP1, SERPINB6, SETD2, SF3B3, SIPA1L1, SIPA1L2, SIPA1L3, SKP1, SLAIN1, SLC25A11, SLC3A2, SMARCAD1, SMC1A, SMC4, SMC5, SMC6, SMYD3, SNRPC, SPECC1, SQSTM1, SRP68, SRPK1, SRRM1, SRSF1, SRSF10, SRSF2, SRSF4, STAU1, STAU2, STEEP1, STIM1, SUCLA2, SUGP1, SUGP2, SUZ12, SVIL, TBC1D5, TBL2, TCEA1, TCEAL1, TCEAL4, TCF25, THNSL1, THRAP3, THYN1, TJP1, TMA16, TMEM209, TMPO, TONSL, TOPORS, TOR1AIP1, TP53, TPP1, TRAP1, TRIM25, TRIM27, TRIM8, TRIP12, TRMT61B, TRRAP, TSEN34, TSPYL1, TTC14, TTK, UBAP2L, UBE2S, UBE3A, UBR5, UBTF, UHRF1, UHRF2, UNC45A, USP11, USP19, USP7, USP9X, UTP25, UTRN, VANGL1, VCP, VDAC2, WAPL, WDR1, WDR26, WDR6, WDR70, WTAP, XRCC6, YBX3, YLPM1, YTHDC1, ZC3H11A, ZC3H18, ZGPAT, ZNF207, ZNF24, ZNF428, ZNF512
